Source: Rummagene, which extracts columns of genes from supplementary tables. Genes are given as human symbols even where the study used another organism, and not in the table's order.

Genes (50): ABCC5, ACAD9, ACTL6A, ALCAM, ARMC8, CDV3, CEP63, CEP70, COMMD2, DBR1, DHX36, DTX3L, DVL3, ECT2, EIF4G1, ESRP1, FBXO45, FXR1, GMPS, GPR160, HPS3, ISY1, KCTD5, KPNA1, KPNA4, MBD4, MCCC1, MFN1, MRPL3, MRPS22, MYNN, NUDT16, PCCB, PDCD10, PSMD2, RAB7A, RSRC1, RUVBL1, RYK, SELENOT, SIAH2, SMC4, TMCC1, TOPBP1, TRIM59, UBA5, UMPS, YY2, ZNF639, ZXDC
Column: 42003_2020_1175_MOESM10_ESM.xlsx-Z_scores_DEGs-NAME
Caption: top 50 most significant shared DEGs using unsupervised hierarchal clustering (Fig. 3b, Supplementary Data **8**)  Supplementary Data 8

Genes (444): A4GNT, AADAC, AADACL2, ABCC5, ABCF3, ABTB1, ACAD11, ACAD9, ACAP2, ACP3, ACTL6A, ADCY5, ADIPOQ, AGTR1, AHSG, ALCAM, ALDH1L1, ALG1L2, ALG3, AMOTL2, ANAPC13, ANKUB1, AP2M1, APOD, ARGFX, ARHGEF26, ARL14, ARMC8, ASTE1, ATG3, ATP11B, ATP13A3, ATP13A4, ATP13A5, ATP1B3, ATP2C1, ATR, B3GALNT1, B3GNT5, BBX, BCHE, BCL6, BDH1, BFSP2, BTLA, C3orf22, C3orf70, C3orf80, CAMK2N2, CAMKV, CASR, CBLB, CCDC14, CCDC39, CCDC50, CCDC54, CCDC80, CCNL1, CD200R1, CD200R1L, CD47, CD86, CDHR4, CDV3, CEP19, CEP63, CEP70, CFAP92, CHCHD6, CHRD, CHST13, CHST2, CLCN2, CLDN1, CLDN11, CLDN16, CLDN18, CLRN1, CLSTN2, CNBP, COL6A5, COL6A6, COMMD2, COPB2, CP, CPA3, CPB1, CPN2, CPNE4, CRYGS, CSTA, DBR1, DCUN1D1, DGKG, DHX36, DLG1, DNAJB11, DNAJB8, DNAJC13, DNAJC19, DPPA2, DPPA4, DRC9, DRD3, DTX3L, DVL3, DYNLT2B, DZIP1L, DZIP3, EAF2, ECE2, ECT2, EEFSEC, EHHADH, EIF2A, EIF2B5, EIF4A2, EIF4G1, EIF5A2, EPHB1, EPHB3, ESYT3, ETV5, FAIM, FAM131A, FAM162A, FAM43A, FBXO40, FBXO45, FETUB, FGF12, FNDC3B, FOXL2, FSTL1, FXR1, FYTTD1, GATA2, GFM1, GHSR, GK5, GMNC, GMPS, GNB4, GOLGB1, GOLIM4, GP5, GP9, GPR149, GPR156, GPR160, GPR171, GPR87, GRK7, GSK3B, GTF2E1, GTPBP8, GUCA1C, GYG1, H1-10, H1-8, HCLS1, HEG1, HES1, HGD, HHLA2, HLTF, HPS3, HRG, HSPBAP1, HTR3C, HTR3D, HTR3E, IFT122, IFT57, IFT80, IGF2BP2, IGSF10, IL12A, IL1RAP, IL20RB, ILDR1, IP6K1, IQCB1, IQCJ, ISY1, ITGB5, KALRN, KBTBD12, KBTBD8, KCNAB1, KCNMB2, KCNMB3, KLF15, KLHL24, KLHL6, KNG1, KPNA1, KPNA4, KY, LAMP3, LEKR1, LIPH, LMLN, LPP, LRCH3, LRIG1, LRRC15, LRRC31, LRRC34, LRRC58, LRRIQ4, LRRN1, LSG1, LXN, MAGEF1, MAGI1, MAP3K13, MAP6D1, MASP1, MB21D2, MBD4, MBNL1, MCCC1, MCF2L2, MCM2, MECOM, MED12L, MFN1, MFSD1, MGLL, MISO1, MIX23, MLF1, MME, MON1A, MORC1, MRAS, MRPL3, MRPL47, MRPS22, MSL2, MST1R, MUC13, MUC20, MUC4, MYH15, MYLK, MYNN, NCBP2, NCEH1, NCK1, NDUFB4, NDUFB5, NEK11, NLGN1, NMD3, NME9, NMNAT3, NPHP3, NUDT16, OPA1, OSBPL11, OSTN, OTOL1, P2RY1, P2RY12, P2RY13, P2RY14, PAK2, PAQR9, PARL, PARP14, PARP15, PARP9, PCCB, PCOLCE2, PCYT1A, PDCD10, PDIA5, PEX5L, PFN2, PHC3, PIGX, PIGZ, PIK3CA, PIK3CB, PIK3R4, PLCH1, PLD1, PLOD2, PLS1, PLSCR1, PLSCR2, PLSCR4, PLSCR5, PLXNA1, PLXND1, PODXL2, POLQ, POLR2H, PPM1L, PPP1R2, PPP2R3A, PRKCI, PRR23A, PRR23B, PRR23C, PSMD2, PTPRG, PTX3, PYDC2, RAB43, RAB6B, RAB7A, RABL3, RAP2B, RARRES1, RASA2, RBP1, RBP2, RETNLB, RFC4, RHO, RNF13, RNF168, RNF7, ROPN1, ROPN1B, RPL22L1, RPL35A, RPL39L, RPN1, RSRC1, RTP1, RTP2, RTP4, RUVBL1, RYK, SAMD7, SCHIP1, SEC22A, SEC61A1, SEC62, SEMA5B, SENP2, SENP5, SERP1, SERPINI1, SERPINI2, SHOX2, SI, SIAH2, SKIL, SLC12A8, SLC15A2, SLC25A26, SLC25A36, SLC2A2, SLC33A1, SLC35A5, SLC41A3, SLC7A14, SLC9A9, SLCO2A1, SLITRK3, SMC4, SNX4, SOX14, SOX2, SPATA16, SPSB4, SPTSSB, SRPRB, SSR3, SST, ST6GAL1, STAG1, STXBP5L, SUCLG2, SUCNR1, TBCCD1, TBL1XR1, TF, TFDP2, TFRC, THPO, TIGIT, TIPARP, TM4SF1, TM4SF18, TM4SF19, TM4SF4, TMCC1, TMEM108, TMEM207, TMEM212, TMEM41A, TMEM44, TNFSF10, TNIK, TNK2, TOPBP1, TP63, TPRA1, TPRG1, TRA2B, TRAIP, TRAT1, TRH, TRIM42, TRIM59, TRPC1, TSC22D2, TTC14, TXNRD3, U2SURP, UBA5, UBA7, UBXN7, UMPS, UROC1, USP13, VEPH1, VPS8, VWA5B2, WDR49, WDR53, WDR5B, WWTR1, XRN1, XXYLT1, YEATS2, ZBBX, ZBTB20, ZBTB38, ZDHHC19, ZIC1, ZIC4, ZMAT3, ZNF148, ZNF639, ZNF80, ZPLD1, ZXDC
Column: 42003_2020_1175_MOESM4_ESM.xlsx-Co-occurring_Gains_overlap-Gene
Caption: Due to their close proximity in the genome we investigated if gains/amplifications in NAALADL**2**  Supplementary Data 2

Paper: PMC7429505
